Paper: PMC3731306
Source: Rummagene, which extracts columns of genes from supplementary tables. Genes are given as human symbols even where the study used another organism, and not in the table's order.

Column: pone.0070001.s006.docx-0-TRIMs
Caption: immune response, 38 plasmids expressing individual TRIMs were purchased from the indicated commercial sources (**Table S1**)  TRIM protein expression plasmids.(DOCX)  Click here for additional data file
Genes (36): MID1 MID2 TRIM11 TRIM14 TRIM15 TRIM16 TRIM2 TRIM21 TRIM24 TRIM25 TRIM26 TRIM28 TRIM3 TRIM31 TRIM32 TRIM34 TRIM35 TRIM37 TRIM38 TRIM39 TRIM4 TRIM40 TRIM41 TRIM43 TRIM44 TRIM45 TRIM46 TRIM47 TRIM5 TRIM56 TRIM58 TRIM59 TRIM6 TRIM62 TRIM69 TRIM8
